Paper: PMC12592410
Gene lists read by software from the paper's tables and supplementary files (Rummagene). Names were converted to human gene symbols, whatever the organism studied; row order is not kept.

Column: 41598_2025_Article_22783.nxml-Table_2-Name
Genes (32): ATP5F1B, CCT4, CCT8, EEF2, EIF4A3, EIF5A, GAPDH, HNRNPA1, HNRNPK, RPL12, RPL15, RPL17, RPL23, RPL23A, RPL26, RPL35A, RPL8, RPL9, RPLP0, RPLP2, RPS14, RPS15A, RPS18, RPS20, RPS23, RPS3, RPS4X, RPS6, RPS7, SNRPD3, SNRPF, SRSF1

Column: 41598_2025_Article_22783.nxml-Table_3-Gene_name
Genes (17): CFL1, EEF1A1, ENO2, GAPDH, GLUD1, HSP90AA1, HSPA8, HSPD1, LDHA, LDHC, MDH2, MYH9, PGK1, PKM, RHOA, RPSA, TKT
